Gene lists read by software from the paper's tables and supplementary files (Rummagene). Names were converted to human gene symbols, whatever the organism studied; row order is not kept.

Genes (17): EGFR, JUN, KRAS, MAZ, MMP14, OGN, PDCD4, PIK3R1, POU5F1, PRB1, PTEN, RECK, SLC67A1, SMARCD1, STAT3, TPD52, ZHX1
Column: 13045_2015_Article_162.nxml--Phenotype
Caption: miRNAs in cancer was first reported by Calin et al. in chronic lymphocytic leukaemia [**1**]  A list of miRNAs involved in various cancer types. Corresponding functional role (phenotype) and validated targets (targets) are shown in separate columnsTSVEGF-PI3K-Akt-MRP1Bcl2TGFβR2Oct-4PDCD4SLC22A18RECKSMARCD1ZHX1TS-PMPTENEGFRPMMMP14AP1Hnf4α-GALNT10-EGFRPIK3R1DNMT1/ADAM9-EGFRK-RasSin3b, Hbp1, Suv420h1, Btg1, BimOGSTAT3E-cadherinTPD52TS-DREGFR, Src kinaseMAPK13 and MAPK14MAZOct4, Sox-2

Paper: PMC4465004
